Paper: PMC8714941 (part 5 of 5)
Gene lists read by software from the paper's tables and supplementary files (Rummagene). Names were converted to human gene symbols, whatever the organism studied; row order is not kept.

Column: mmc3.xlsx-S3B-Gene_symbol
Genes (1251): AADAT, AATF, ABHD5, ABHD6, ABI3BP, ACAP1, ACLY, ACO2, ACP6, ACTA1, ACTC1, ACTG1, ACTL6A, ADAM19, ADAMDEC1, ADCK1, ADGRE3, ADGRF4, ADRM1, ADSS1, AGPAT1, AIF1, AIFM1, AIMP2, AK3, AKAP8, AKT1S1, ALDH1B1, ALDOA, ALG13, ALG1L2, ALG3, ALKBH2, ALOX5AP, AMIGO1, ANKRD10, ANKRD36B, ANO10, ANP32A, ANXA6, AOAH, AP1M1, AP1M2, AP1S1, AP2M1, APBB1IP, APEH, APEX2, APOBEC3C, APRT, APTX, AQP3, AQP9, ARF5, ARGLU1, ARHGAP15, ARHGAP25, ARHGAP29, ARHGAP30, ARHGAP9, ARHGDIA, ARID5B, ARL14, ARMCX5, ARMCX6, ARPP19, ARRB2, ARRDC4, ASAP1, ASB13, ASH2L, ATM, ATP5F1A, ATP5F1B, ATP5F1D, ATP5MC3, ATP6AP1, ATP6AP2, ATP6V0D1, ATP8B1, ATP8B2, ATP8B4, ATXN7L3B, AVIL, AZIN1, B2M, BAHD1, BARD1, BCAP31, BCKDHB, BCKDK, BCL2, BCL2A1, BDKRB2, BECN1, BIN2, BIRC3, BLOC1S3, BMAL2, BPGM, BSG, BTD, BTG2, BTK, BTLA, BTN2A2, BTN3A1, BTN3A2, BTN3A3, BUD23, BYSL, C1QA, C1QB, C1QBP, C1QC, C1S, C3, C5AR1, CACNB3, CAPN1, CAPN3, CAPNS1, CARD11, CARD16, CARS2, CASP1, CASP5, CASP6, CATSPERB, CCDC102B, CCDC146, CCDC148, CCDC57, CCDC66, CCDC86, CCDC88A, CCL19, CCL2, CCL20, CCL4, CCL5, CCNB3, CCNL1, CCR2, CCR4, CCT2, CCT3, CCT5, CCT7, CD14, CD163, CD163L1, CD180, CD2, CD200, CD200R1, CD209, CD226, CD27, CD274, CD28, CD37, CD38, CD3D, CD3E, CD3G, CD47, CD48, CD52, CD53, CD63, CD74, CD82, CD84, CD86, CD9, CDC123, CDC23, CDC25B, CDC34, CDH1, CDIPT, CDK7, CENATAC, CEP135, CEP170, CFAP44, CFB, CFLAR, CGAS, CHCHD2, CHKA, CHP1, CHST11, CHST15, CIAO2B, CIITA, CISD3, CITED2, CLCN3, CLDN7, CLEC10A, CLEC2B, CLEC2D, CLEC4A, CLEC7A, CLIC2, CLK1, CLK3, CLK4, CLPB, CLPTM1, CLPX, CMC1, CMKLR1, CNN3, CNPPD1, COA7, COPE, CORO1A, COX4I1, COX5B, COX6B1, CP, CPNE1, CPNE3, CPT2, CPTP, CPVL, CR1, CRACR2A, CRB3, CREBZF, CRTAC1, CRYM, CS, CSF1R, CSF2RA, CSF2RB, CSF3R, CSGALNACT1, CSNK1D, CSNK2A3, CST7, CSTL1, CTCF, CTLA4, CTPS2, CTSK, CTSL, CXCL10, CXCL11, CXCL16, CXCL6, CXCL8, CXCL9, CXCR6, CYB561D1, CYB5R1, CYBB, CYLD, CYP2J2, CYP4F22, CYSLTR1, CYTH4, CYTIP, DALRD3, DARS1, DARS2, DCAF11, DCAF13, DCAF4, DCTN2, DDOST, DDX19A, DDX19B, DDX27, DDX41, DDX47, DECR1, DEGS1, DEK, DENND2B, DFFA, DGAT2, DGUOK, DHCR7, DHRS1, DHRS11, DHRS7, DHRS7B, DIS3L, DMTF1, DMXL2, DNAAF2, DNAAF5, DNAJA3, DNAJC16, DNAJC4, DOCK10, DOCK11, DOCK2, DOCK4, DPH3, DPP3, DPP4, DRAM1, DSG2, DTD1, DUOX2, DUOXA2, DUS1L, DUS2, DUSP2, DYNC1I2, DYNLL1, E2F5, EAF2, EARS2, EDEM2, EEF1A2, EEF2KMT, EEFSEC, EHHADH, EHMT2, EIF2B2, EIF3B, EIF3D, EIF3I, EIF4B, EIF4EBP2, EIF4ENIF1, EIF4G1, EIF4H, EIF6, ELAC2, ELAPOR2, ELAVL1, ELF4, ELMO1, ELOA, ELOVL1, ELOVL6, EMC1, EMC10, EMC8, EMP3, ENTPD1, EPHB6, EPSTI1, ERGIC3, ERLIN2, ERO1B, ESRP2, EVA1C, EVI2A, EVI2B, EVPL, EXOSC4, EXTL2, F2RL1, F3, FABP5, FABP6, FADD, FAF2, FAHD1, FAM111A, FAM168B, FAM174B, FAM199X, FAM20A, FAM219B, FAM234B, FAS, FBXO21, FCER1G, FCGR2A, FCGR2C, FCGR3B, FCHSD2, FCN1, FCRL3, FDXACB1, FEZ2, FGD6, FIBP, FKBP1A, FKBP2, FKBP5, FLI1, FLII, FLVCR2, FMNL3, FNBP1, FOXO1, FOXP3, FPR1, FPR3, FXYD3, FYB1, FYN, G3BP1, GAB3, GABARAP, GALNT11, GANAB, GAREM1, GATA2, GATA3, GATB, GATD1, GBP4, GBP5, GCNT2, GCNT3, GDI2, GEMIN5, GGCX, GGTA1, GIMAP4, GIMAP7, GLRX, GMPR2, GNAS, GNB2, GNB4, GNG2, GNG5, GNL3L, GNPTG, GOLGA8A, GPAM, GPCPD1, GPN2, GPR135, GPR171, GPR174, GPR18, GPR183, GPR34, GPR39, GPR65, GPR82, GPR84, GPRC5C, GRB10, GRHL3, GRIP1, GRPEL2, GRSF1, GSTZ1, GTF2B, GTF2F1, GTF2I, GTF2IRD1, GTF3C2, GTF3C3, GTPBP4, GTPBP8, GYS1, GZMA, GZMB, GZMK, H4C3, HACL2, HADHA, HADHB, HARS1, HARS2, HAS3, HAVCR2, HCK, HCLS1, HDAC1, HDAC3, HDDC3, HECTD2, HELLS, HERC5, HES1, HGS, HLA-B, HLA-DMA, HLA-DMB, HLA-DPA1, HLA-DPB1, HLA-DQA2, HLA-DQB1, HLA-DRA, HLA-DRB1, HLA-DRB3, HLA-F, HMGB3, HMGCL, HMGCR, HMOX1, HNRNPA0, HNRNPAB, HNRNPU, HOMER3, HOXA1, HS6ST2, HSBP1, HSP90AB1, HSPA4, HSPA9, HSPB1, ICAM1, ICOS, ID2, ID3, IDH3B, IDH3G, IDO1, IFI30, IFIT3, IFITM1, IFITM3, IFNAR2, IGBP1, IGSF6, IKZF1, IL10RA, IL12RB2, IL15, IL16, IL18BP, IL1B, IL1RN, IL23R, IL27RA, IL2RA, IL2RB, IL2RG, IL32, IL36R, IL6R, IL6ST, IL7R, IMP3, IMPACT, IMPDH2, INA, INTS14, INTS9, IPO4, IPO5, IQGAP2, IRF1, IRF8, ISG20L2, ITGA4, ITGAL, ITGAX, ITGB2, ITGB8, ITK, ITM2A, ITPA, ITPR2, IVL, JAML, JUNB, JUP, KAT6B, KBTBD6, KCNA3, KCTD11, KDELR1, KDM1A, KDM1B, KIAA0825, KIAA1191, KIAA2013, KIF21A, KLHDC7B, KLHL36, KLHL6, KLLN, KLRB1, KLRD1, KLRG1, KPNA4, KRR1, KRT7, KRT8, KXD1, KYNU, LAD1, LAIR1, LAMP1, LANCL1, LANCL2, LAPTM5, LARGE1, LARP4B, LAX1, LCK, LCMT2, LCN2, LCP1, LCP2, LGMN, LILRB1, LILRB2, LILRB4, LIX1L, LMBRD1, LNX1, LONP1, LPAR6, LRATD2, LRRC41, LRRC47, LRRC57, LRRK2, LRRTM2, LSM4, LSR, LST1, LTB, LUC7L, LUC7L3, LY96, LYN, LYPD3, LYRM7, LYZ, MAGED1, MAGED2, MAML2, MANBA, MAP3K8, MAP4K2, MAPK13, MAPK1IP1L, MAPKAPK3, MAPRE1, MARCHF1, MARK4, MAST2, MAVS, MBD1, MBOAT7, MCRS1, MCUB, MDH2, MED29, METTL16, MGST1, MGST2, MICB, MIF, MIMS1, MINDY1, MMACHC, MMGT1, MMP9, MNDA, MNT, MOAP1, MOB3B, MPDU1, MPEG1, MPHOSPH9, MPND, MPP1, MRC1, MRPL15, MRPL16, MRPL18, MRPL21, MRPL22, MRPL37, MRPL4, MRPL49, MRPL52, MRPS14, MRPS17, MRPS18B, MRPS23, MRPS27, MRPS34, MRPS35, MS4A6A, MS4A7, MSANTD2, MSN, MTUS1, MTX1, MUC1, MUL1, MYBBP1A, MYL6B, MYO1F, MYO1G, NAA50, NAA60, NAIP, NAMPT, NARS1, NARS2, NASP, NAT10, NAV2, NCALD, NCBP2, NCF1, NCF2, NCK1, NCKAP1L, NCOA4, NCS1, NCSTN, NDC1, NDFIP2, NDRG4, NDUFA7, NDUFAF1, NDUFS1, NDUFS3, NEXN, NFKBIZ, NGRN, NIBAN1, NIF3L1, NIFK, NIP7, NIPSNAP1, NKTR, NLRC5, NOC2L, NOL10, NOLC1, NOMO1, NOMO2, NOP16, NOP9, NOS2, NPAS2, NPHP3, NPIPB15, NR2C2AP, NRP1, NRP2, NSD2, NSUN4, NTAN1, NTN4, NUCB2, NUDT14, NUP133, NUP205, OCRL, OLR1, OR9A2, OS9, OSBPL2, OSMR, OVOL1, OXGR1, P2RY10, P3H1, PAAF1, PARD6G, PARP14, PARP16, PCBD1, PCBP4, PCGF2, PCTP, PDCD1LG2, PDCD2, PDCL3, PDE10A, PDE4B, PDHB, PDZD11, PDZD9, PDZK1IP1, PEF1, PELI1, PERP, PES1, PEX12, PEX14, PEX19, PEX7, PFKL, PGLS, PGRMC1, PHB2, PHF23, PHYH, PIGM, PIGP, PIGR, PIGT, PIGU, PIK3AP1, PIM2, PINK1, PIP4K2C, PITHD1, PJA1, PLA2G7, PLAAT4, PLAT, PLAU, PLCB3, PLCD1, PLCD3, PLEK, PLEKHG7, PLEKHJ1, PLOD3, PLXNB3, PLXNC1, PMVK, PNISR, PNO1, POGK, POLD4, POLR1A, POLR1B, POLR2C, POLR3B, POLR3E, PPARG, PPDPF, PPIF, PPM1K, PPP1CA, PPP1R12B, PPP1R14B, PPP1R16B, PPP1R37, PPP1R7, PRADC1, PRDM1, PRELID1, PRELID3B, PREP, PREX1, PRF1, PRICKLE3, PRKAG1, PRKAR2B, PRKCSH, PRPS2, PRR15, PRSS16, PRXL2A, PSMB2, PSMB3, PSMB9, PSMD3, PSMD8, PSMF1, PTBP2, PTP4A2, PTPN22, PTPN23, PTPRC, PTPRCAP, PTPRJ, PTPRR, PWP2, PYCR2, PYHIN1, RAB11A, RAB11B, RAB25, RAB33B, RAB3A, RAB3B, RAD23A, RAE1, RAMAC, RAP1GAP, RASGRP1, RASSF2, RASSF4, RBM3, RBM39, RBM8A, RBP7, RBPMS, RCAN3, RCE1, RELL1, REV1, RFXAP, RGL1, RGS1, RGS10, RGS18, RHOA, RHOB, RHOH, RIC8A, RILPL2, RIPOR2, RND3, RNF11, RNF128, RNF14, RNF144B, RNF19B, RNMT, RNPEP, RNPS1, RORA, RPA1, RPAP1, RPL22, RPP14, RPP21, RPP40, RPS23, RPS5, RPS6, RRAGA, RRP36, RRS1, RSPH3, RTF1, RTF2, RTL8A, RTL8C, RUNX2, RUVBL2, S100A11, S100A8, S100A9, S100PBP, SACK1B, SAMD9L, SAMHD1, SAMSN1, SAP18, SASH3, SAT1, SCAMP2, SCAMP5, SCAND3, SCAP, SCIMP, SCML1, SCN9A, SCO1, SDC1, SDE2, SDHC, SDR42E1, SEC23B, SEH1L, SELENOI, SELENOW, SELL, SELPLG, SENP3, SEPTIN6, SERINC2, SERINC3, SERPINA1, SERPINB9, SF3B4, SFPQ, SGF29, SGIP1, SGMS2, SGTB, SH2D1A, SHISA4, SHROOM2, SIGLEC15, SIRAL2, SIRPA, SLA, SLA2, SLAMF1, SLAMF6, SLAMF8, SLC22A15, SLC24A1, SLC25A1, SLC25A27, SLC25A28, SLC25A3, SLC29A3, SLC2A10, SLC2A3, SLC30A4, SLC35A4, SLC38A1, SLC38A2, SLC39A8, SLC39A9, SLC41A2, SLC44A3, SLC61A1, SLC67A2, SLC6A14, SLC7A7, SLC8A1, SLC9A1, SLCO2B1, SLFN11, SLITRK6, SMAD9, SMARCC1, SMARCD2, SMIM15, SNAPIN, SNU13, SNX1, SNX12, SPDYE3, SPOCK1, SPOCK2, SPRY1, SRD5A1, SRGAP2, SRGN, SRPK2, SRPRA, SSH3, ST6GAL1, ST8SIA4, STAB1, STAM, STAMBP, STAMBPL1, STEAP3, STEAP4, STING1, STIP1, STK16, STK17B, STK3, STOM, STOML2, STX2, STXBP2, SUGP1, SUMF1, SUN3, SYAP1, SYNE2, SYPL1, SYTL3, TAB2, TANK, TAP1, TAPBP, TARP, TARS2, TAS2R10, TAS2R14, TAS2R19, TAS2R3, TAS2R30, TAS2R4, TAS2R43, TBCB, TBX3, TBXAS1, TCEAL1, TESC, TEX261, TFCP2, TFEC, TGM2, TGS1, THEM6, THEMIS, TIA1, TIMM13, TIMM17B, TIMM22, TLR6, TLR8, TM2D2, TM4SF1, TMBIM6, TMCC3, TMED4, TMED9, TMEM101, TMEM102, TMEM106A, TMEM131L, TMEM147, TMEM160, TMEM192, TMEM218, TMEM223, TMEM236, TMEM238, TMEM254, TMEM54, TMEM63B, TMEM69, TMEM71, TMEM9, TMTC1, TMX2, TNFAIP3, TNFAIP8, TNFRSF14, TNFRSF17, TNFRSF9, TNFSF13B, TNFSF8, TNIP3, TNK1, TNS4, TOLLIP, TOMM22, TOMM40, TOP1MT, TOX4, TP53, TP53RK, TP63, TPGS2, TPRG1L, TRA2B, TRAF1, TRAF3IP3, TRAPPC1, TRAPPC2L, TRAT1, TRIB1, TRIM31, TRIP4, TRMT6, TRPT1, TSFM, TSLIG3A, TSLIG3B, TSN, TSPAN1, TSPAN14, TSPO, TSPYL1, TSR1, TSR2, TTC1, TTC4, TTI2, TTLL1, TTLL12, TTN, TTPAL, TUBD1, TUBG2, TUSC2, TXN2, TXNIP, TXNL4A, TXNRD1, TYMP, TYROBP, UBD, UBE2L3, UBE2M, UBE2NL, UBE2R2, UBIAD1, UBL7, UBXN1, UGCG, ULBP3, UQCRFS1, UROD, USP22, USP3, USP5, USP53, UTP11, UTP14A, UTP15, UTP4, VAMP1, VANGL1, VARS1, VAT1, VDAC1, VDAC3, VIPAS39, VMA22, VNN2, VPS33B, VPS35, VPS41, VPS52, VSIG2, VTA1, VTI1B, VWA8, WARS2, WDFY4, WDR3, WDR46, WDR55, WDR83OS, WEE1, WIF1, WIPF1, WNT7B, WRAP73, WSB1, XAF1, XPO5, XRN1, XTBD1, YARS2, YIPF3, YRDC, YWHAE, YY1, ZBED4, ZBTB8A, ZBTB9, ZC3H12A, ZDHHC4, ZDHHC5, ZEB1, ZG16B, ZKSCAN2, ZMIZ1, ZMYND11, ZMYND12, ZNF317, ZNF385A, ZNF430, ZNF436, ZNF581, ZNF620, ZNF623, ZNF624, ZNF626, ZNF627, ZNF70, ZNF846, ZNF98, ZSCAN29, ZSWIM1

Column: mmc3.xlsx-S3C-Gene_symbol
Genes (1259): AASS, ABCD3, ABHD12, ABHD17C, ABHD5, ABITRAM, ABL1, ACBD5, ACER2, ACOT7, ACOT9, ACOX1, ACOX3, ACP2, ACSF2, ACSL1, ACSS2, ADAM28, ADAM8, ADAMDEC1, ADCK2, ADCY1, ADGRF1, ADGRL2, ADHFE1, ADM, ADRB1, AGFG2, AGTPBP1, AHCYL2, AHI1, AIF1, AIM2, AKR7A3, AKR7L, AKT1S1, ALAS1, ALDH2, ALDOA, ALDOC, ALG13, ALPK1, ALPK3, AMIGO2, AMPD2, AMY2A, ANGPTL4, ANKAR, ANKRD22, ANKRD36B, ANKRD42, ANKRD44, ANKRD50, ANKRD65, ANKRD9, ANKS6, ANO5, ANO8, ANXA5, ANXA9, AOAH, AP1B1, AP1M1, AP1S2, AP1S3, APBB1IP, APCDD1, APEX2, APOBEC3C, APOBEC3G, APOBEC3H, APOBR, APOL3, AQP3, AR, ARGLU1, ARHGAP10, ARHGAP25, ARHGEF18, ARID3B, ARL14, ARL6IP1, ATF2, ATF7IP, ATL1, ATM, ATP13A3, ATP2C2, ATP6V0B, ATXN7, AUH, AUNIP, AURKB, AZI2, B4GALT3, BAIAP3, BAZ2B, BBX, BCAR3, BCAT2, BCKDK, BCL11B, BCL2L14, BDH2, BEX3, BIN2, BMAL1, BNIP3, BNIPL, BRAF, BRCC3, BRD10, BRI3BP, BRMS1, BTN3A1, BTN3A2, BTN3A3, BUB1, C1QB, C1QC, C1RL, C2CD2L, C2CD5, C3, C5, CA12, CA2, CA9, CABP4, CACHD1, CACNA1D, CACNA2D1, CACNB3, CAMK2G, CAMSAP3, CANT1, CAPN14, CAPN3, CAPS, CARD16, CARMIL1, CASP1, CASP14, CASP4, CASP7, CASTOR2, CATSPER1, CBLC, CBX6, CC2D2A, CCDC122, CCDC14, CCDC146, CCDC15, CCDC171, CCDC66, CCDC86, CCDC88C, CCNE1, CCNG2, CD14, CD163, CD180, CD2, CD24, CD274, CD47, CD53, CD74, CDC14B, CDC25C, CDC6, CDCA8, CDK2, CDK5RAP2, CDK6, CDR2, CDR2L, CDS1, CEBPA, CEBPG, CECR2, CELF2, CELSR1, CENPC, CEP112, CEP126, CEP162, CEP95, CERS3, CFAP263, CFB, CFH, CFHR1, CFI, CFLAR, CGN, CHAF1A, CHN2, CIBAR1, CIITA, CIRSR, CISD3, CITED2, CKAP2L, CLCN5, CLDN4, CLEC2B, CLEC2D, CLEC7A, CLIC3, CLK4, CLN3, CLSTN1, CLVS1, CNTLN, CNTRL, COA5, COL4A5, CORO2A, COX5A, COXFA4L2, CP, CPZ, CRAT, CRB3, CRCT1, CRISP3, CRYBB3, CSF1R, CSRNP3, CST6, CSTB, CTBP2, CTSS, CTSW, CXXC1, CXXC5, CYBB, CYBRD1, CYC1, CYLD, CYP2J2, CYP4F22, CYP4F8, CYP4V2, DAB1, DAB2IP, DAG1, DBI, DDX60, DENND1A, DENND2D, DGAT2, DHCR24, DHCR7, DHRS11, DHRS2, DHRS3, DHX58, DIRAS2, DLX5, DLX6, DMPK, DMRTA1, DMTF1, DNAH5, DNAJA1, DNAJB4, DNAJC24, DNAL4, DNMT3B, DOCK10, DOCK2, DOCK3, DOCK8, DOP1A, DPY19L2, DPYD, DQX1, DRC11, DRD1, DSC3, DSTN, DTX3L, DUOX2, DUSP10, DUSP2, DVL2, DYNLT3, DZIP1, EBP, ECI2, ECPAS, EDN1, EEF1A2, EGLN1, EGLN3, EIF4EBP1, EIF5A2, ELF2, ELMO1, ELOVL1, ELOVL6, ELP1, EMP2, ENDOD1, ENO1, ENO2, ENTPD6, EPB41L2, EPHX3, EPN3, EPS8L3, EPSTI1, ERAP1, ERBB3, ERC1, ERCC6L2, ERO1A, ERP27, ERP44, ESPL1, ETAA1, ETNK2, ETV7, EVI2B, EVI5L, EVPL, EVPLL, EXOG, EXT1, FA2H, FABP3, FADS2, FAM111A, FAM120A, FAM162A, FAM234B, FAM78B, FAS, FASN, FAT2, FAT4, FBLN1, FBLN2, FBXO45, FBXO9, FCER1G, FCGR2A, FCGR2C, FCGR3A, FCGR3B, FCRLB, FGD5, FKBP11, FKBP15, FKBP5, FKTN, FLRT3, FMNL2, FMO5, FNBP1, FOXM1, FOXRED2, FREM2, FRMD4B, FTH1, FTMT, FUT9, FXN, FXYD4, FYB1, FZD5, GABARAPL1, GALE, GALM, GALNT12, GALNT6, GAPT, GATB, GBP1, GBP4, GBP5, GCN1, GCNT2, GCNT4, GDA, GDF15, GDPD3, GET4, GFOD2, GGT6, GINS3, GIPC1, GIT2, GJB6, GLIPR1, GLT8D1, GLUD1, GMPPA, GNAI1, GNB4, GOLGA1, GOLGA8J, GOLGA8O, GOLM1, GOLT1A, GPCPD1, GPD1L, GPKOW, GPR137C, GPR174, GPR18, GPR34, GPR35, GPR65, GPR82, GPRC5C, GPRIN3, GPT2, GRHL3, GRINA, GSDMA, GSK3A, GSTA4, GSTM2, GSTM3, GSTM4, GTF2A2, GZMA, H2AC25, H2BC26, H4C3, H6PD, HACL2, HAGH, HAVCR1, HAVCR2, HCAR1, HDDC3, HDGF, HDX, HECTD2, HELB, HERC5, HERC6, HEY1, HFE, HID1, HIGD1A, HILPDA, HIPK2, HLA-A, HLA-B, HLA-C, HLA-DMB, HLA-DPA1, HLA-DPB1, HLA-DQA2, HLA-DRA, HLA-DRB1, HLA-F, HLA-G, HMGB3, HMGCL, HMGCR, HMGCS2, HNF4G, HNRNPH1, HOMER1, HOPX, HPGD, HS3ST5, HSD17B14, HSD3B1, HSPB8, HTR2C, IDI1, IDO1, IFFO2, IFI16, IFI27, IFI27L2, IFI30, IFI35, IFI44, IFI44L, IFIH1, IFIT2, IFIT3, IFIT5, IFITM1, IFITM3, IFNE, IFT74, IGFL1, IGSF3, IGSF6, IGSF9, IKBKB, IKZF1, IL15, IL15RA, IL18R1, IL1A, IL1RAP, IL1RN, IL4R, IL7, IMP3, INPP4A, INPP5B, INSIG1, INSIG2, INVS, IRAK3, IRF1, IRF5, IRF8, IRX3, ITPR2, ITSN2, JAK2, JPT1, KCNG1, KCNS3, KCTD1, KCTD11, KCTD15, KDM4C, KIAA1217, KIF23, KIF27, KIF2C, KLF10, KLF12, KLHDC7A, KLHDC7B, KLHDC8B, KLRB1, KRT13, KRT15, KRT18, KRT5, KSR2, KYNU, L3HYPDH, L3MBTL3, L3MBTL4, LACC1, LACTB, LACTB2, LAMA3, LANCL3, LAP3, LARGE1, LCP2, LEAP2, LGALS9, LGALS9B, LHFPL2, LLGL2, LMO4, LONP1, LPA, LPAR1, LPAR2, LPCAT1, LRATD2, LRP12, LRP1B, LRRC28, LRRC37A, LRRC37A3, LRRC59, LRRC8E, LRRK1, LRRK2, LSM3, LSP1, LSR, LY86, LYPLA1, MAB21L3, MANEAL, MAP1S, MAP2K1, MAP3K3, MAP3K9, MAP7D3, MAPK10, MAPK3, MAPKAP1, MAPKAPK3, MARCHF8, MARCKSL1, MARK1, MAT2B, MBD1, MBNL1, MCC, MCCC2, MCOLN1, MED8, MGAT1, MICU3, MIF, MINDY1, MKNK2, MMP15, MMP19, MMRN2, MNDA, MOCS1, MORN2, MOSPD1, MPEG1, MPHOSPH8, MRPL15, MRPL37, MRPL49, MRPL50, MRPL52, MS4A6A, MSMB, MSMO1, MSR1, MTERF4, MTFP1, MTFR1, MTSS2, MTUS1, MVB12B, MVD, MVK, MX1, MYCL, MYCN, MYO5B, N4BP2L2, NAIP, NANS, NCAPH, NCBP1, NCEH1, NCK1, NCKAP1L, NCKIPSD, NDRG1, NDRG2, NDRG4, NEDD4, NEK2, NEK3, NEK6, NEK9, NEO1, NFIA, NFIX, NFKBIB, NHSL2, NIN, NIPAL1, NIPSNAP3A, NIPSNAP3B, NME4, NMRK1, NOC2L, NOD1, NOL8, NOP10, NOS2, NPAS2, NPHP3, NPIPB15, NPRL2, NR3C1, NR3C2, NSDHL, NSG1, NTAN1, NUB1, NUDT14, NUP214, NYNRIN, OAS2, OAT, OCEL1, OCLN, ODF2L, OGFRL1, OPTN, ORC6, OSGIN2, OSMR, OTUB2, OTUD3, OVGP1, OVOL1, OXCT1, OXNAD1, P2RY2, P4HA1, P4HB, PABIR3, PAFAH1B3, PALLD, PALM3, PAM, PANK4, PAQR7, PAQR8, PARD6A, PARP11, PARP12, PARP14, PARP15, PARP9, PBX1, PBX3, PCBD1, PCBP4, PCGF2, PCGF5, PDCD1LG2, PDE10A, PDGFB, PDGFC, PDIA5, PDK1, PDS5B, PELI2, PFKFB2, PFKFB4, PFKL, PFN2, PGAM1, PGAM4, PGAP4, PGAP6, PGF, PGRMC2, PHF21A, PHLDB3, PHYH, PIAS3, PIBF1, PIGR, PIGU, PIK3AP1, PIK3CG, PIK3R1, PITHD1, PKD2, PKIA, PKP4, PLA2G12A, PLA2G2F, PLA2G4F, PLAAT4, PLAGL1, PLCB3, PLCD1, PLCXD1, PLD1, PLD3, PLEC, PLEK, PLEKHG6, PLEKHG7, PLEKHH1, PLEKHJ1, PLPP1, PLPPR2, PLS1, PLSCR4, PLXNC1, PMCH, PMEL, PMM1, PMVK, PNCK, PNISR, PNKD, POC1A, POGK, POLB, POLK, POLR2H, PPARD, PPIF, PPM1K, PPM1N, PPP1R3C, PPP2R2B, PPP2R5B, PPP4C, PRDM5, PRICKLE3, PRKCQ, PRKX, PRSS8, PRXL2C, PSD4, PSIP1, PSMB10, PSMB7, PSMB8, PSMB9, PSME2, PSMG3, PTAR1, PTBP2, PTGR3, PTPRC, PTPRG, PTPRK, PTPRR, PTRHD1, PTTG1, PVALB, PXDC1, PYHIN1, PYM1, RAB11A, RAB15, RAB20, RAB3A, RAB3B, RAB40C, RAB5B, RAB8B, RAD54L, RAI14, RALA, RALBP1, RAMAC, RANBP9, RAP1B, RAP1GAP, RARB, RASSF8, RAVER2, RBBP8NL, RBM11, RBM5, RBPMS, RC3H2, REEP6, REG4, RFFL, RFX2, RFX3, RGL2, RGS16, RHBG, RHPN2, RIC1, RIGI, RILPL2, RIMKLA, RIMKLB, RNF128, RNF130, RNF180, RNF20, RNF213, RNF217, ROBO1, RPGR, RPIA, RPS19BP1, RRAS2, RRP1, RRP9, RTN2, RXRA, S100A14, S100A16, S100A4, S100A6, SALL2, SAMD9, SAMD9L, SAMSN1, SASH1, SAV1, SC5D, SCAMP2, SCAMP3, SCAMP5, SCAP, SCD, SCD5, SCIMP, SCML1, SCNN1B, SCNN1G, SDHA, SEC13, SECISBP2, SELENOI, SEMA7A, SEPTIN6, SERPINB3, SERPINB4, SERPINE1, SERPING1, SESN2, SET, SETDB2, SETX, SF3B4, SFMBT2, SFPQ, SFXN1, SFXN3, SGCB, SGF29, SGK1, SGK2, SGTB, SH3BP5, SH3GL1, SH3PXD2A, SH3TC2, SHTN1, SIM2, SKA1, SKA3, SLAMF8, SLC17A5, SLC18B1, SLC19A1, SLC19A2, SLC1A6, SLC20A1, SLC22A23, SLC25A10, SLC25A12, SLC25A28, SLC27A2, SLC29A1, SLC29A3, SLC2A6, SLC30A2, SLC35A2, SLC35E1, SLC37A4, SLC38A5, SLC39A7, SLC46A3, SLC50A1, SLC61A1, SLC6A6, SLC6A8, SLC9A2, SLC9A4, SLC9A8, SLC9A9, SLCO2B1, SLCO4A1, SLITRK4, SMAD1, SMC5, SMPD2, SNAP91, SNCG, SNRNP25, SNRPA1, SNTG1, SNU13, SNX31, SORBS2, SOWAHB, SOWAHC, SP100, SP110, SP140L, SP4, SPAG4, SPANXN4, SPATA17, SPCS1, SPG21, SPINT1, SPMIP8, SPTAN1, SPTSSB, SQLE, SRD5A1, SREBF1, SREBF2, ST3GAL4, ST6GAL1, STAB1, STAG2, STAP2, STAT1, STAT3, STAT4, STAT5A, STC2, STK35, STX16, STX17, STX3, SUFU, SULT2A1, SUN1, SUN2, SVOPL, SYDE2, SYK, SYNJ2, SYT7, TACSTD2, TAF4B, TAGAP, TAGLN2, TAP1, TAP2, TAPBP, TAPBPL, TARS3, TAS2R13, TAS2R14, TAS2R19, TAS2R3, TAS2R30, TAS2R43, TAS2R50, TBC1D2, TBC1D30, TBX2, TBX6, TCAF2, TCF3, TCP11L2, TDRD7, TDRKH, TEAD3, TET3, TEX10, TFDP2, TFEC, TFG, TFRC, TGFA, TGFBR1, TGOLN2, TH, THAP10, THBD, THSD7B, TICRR, TIGD2, TIMM17B, TIPE1, TLCD1, TLCD3A, TLCD4, TLE4, TLN1, TLR1, TLR2, TLR3, TM7SF2, TMBIM1, TMED3, TMED4, TMED9, TMEM106A, TMEM106C, TMEM131L, TMEM134, TMEM135, TMEM147, TMEM160, TMEM184A, TMEM184B, TMEM205, TMEM220, TMEM254, TMEM38A, TMEM38B, TMEM45B, TMEM47, TMEM64, TMEM70, TMEM71, TMEM79, TMEM94, TMEM97, TMEM98, TMPRSS2, TMPRSS4, TMX4, TNFRSF12A, TNFSF10, TNFSF13B, TNNC1, TOB1, TOGARAM1, TOMM34, TOR1B, TOX3, TPD52L1, TPI1, TRABD2B, TRAF3, TRANK1, TRERF1, TRHDE, TRIB1, TRIM14, TRIM21, TRIM24, TRIM27, TRIM56, TRIM59, TRIM62, TRIP13, TRIT1, TRPM4, TRPS1, TRPV3, TRPV6, TSC22D2, TSHZ2, TSKU, TSPAN15, TSTD2, TTC14, TTC39A, TTC39B, TTC7B, TTR, TUBA4A, TUFT1, TUSC2, TUT7, TXN, TYRO3, TYROBP, UBA7, UBAC2, UBE2C, UBE2L6, UBE2S, UBE2V2, UBXN10, UGCG, UHRF2, ULK3, UNC13D, UPK1A, UPK2, UPK3A, UQCRQ, USP3, USP53, USPL1, UST, UXS1, VAMP1, VAT1, VCL, VDAC1, VEGFA, VEGFB, VGLL1, VGLL3, VIPR1, VKORC1, VNN2, VPS13A, VPS36, VRK1, VSIG10, VSIG4, VTCN1, VWA1, VWA5B1, VWDE, WDR41, WIPF1, WNT5A, WSB2, WSCD2, WWC1, XAF1, XPA, XPR1, XTBD1, YIPF2, YPEL3, ZBTB20, ZBTB6, ZBTB8B, ZCCHC7, ZDBF2, ZDHHC18, ZDHHC20, ZER1, ZFAND4, ZFP36L1, ZFP37, ZFYVE19, ZHX2, ZMAT1, ZMYND12, ZNF10, ZNF154, ZNF165, ZNF175, ZNF185, ZNF189, ZNF337, ZNF346, ZNF394, ZNF395, ZNF398, ZNF407, ZNF418, ZNF432, ZNF436, ZNF462, ZNF483, ZNF488, ZNF502, ZNF510, ZNF532, ZNF544, ZNF552, ZNF594, ZNF608, ZNF618, ZNF638, ZNF667, ZNF671, ZNF703, ZNF711, ZNF750, ZNF75A, ZNF75D, ZNF780B, ZNF782, ZNF79, ZNF814, ZNF823, ZNF841, ZNFX1, ZNG1A, ZNG1F, ZNRF1, ZPR1, ZRSR2
